Gene lists read by software from the paper's tables and supplementary files (Rummagene). Names were converted to human gene symbols, whatever the organism studied; row order is not kept.

Genes (1450): AADACL3, AANAT, ABCA1, ABCC3, ABHD15, ABHD17B, ABI3, ABITRAM, ABO, ABR, ACE, ACOX1, ACSF2, ACTG1, ACTL7A, ACTL7B, ACTN1, ACTR1B, ACTRT2, ADA2, ADAM20, ADAM21, ADAMTS13, ADAMTSL2, ADAP2, ADGRB1, ADHFE1, ADIPOQ, ADIPOR2, ADORA2B, ADPRM, ADRA2B, AFF1, AFMID, AGO2, AGPAT2, AHSG, AIPL1, AJAP1, AKAP10, AKT3, ALDH1A1, ALDH1B1, ALDH3A1, ALDH3A2, ALDOC, ALKBH5, ALYREF, ANAPC11, ANHX, ANKEF1, ANKFY1, ANKLE2, ANKRD13B, ANKRD23, ANKRD39, ANKRD40, ANKRD40CL, ANKRD45, ANKRD54, ANXA1, APBA1, APPBP2, ARC, ARFGEF1, ARG2, ARHGAP21, ARHGAP23, ARHGAP24, ARHGAP44, ARHGDIA, ARHGEF16, ARHGEF39, ARID5A, ARL16, ARL5B, ARMC12, ARMC3, ARMC7, ARRB2, ASIC5, ASPA, ASPSCR1, ASTL, ATAD5, ATOH1, ATOSB, ATP1B1, ATP2A3, ATP5MC1, ATP5PD, ATP6V0D2, ATP6V1D, ATP6V1E1, ATPAF2, B4GALNT2, B9D1, BAHCC1, BAIAP2, BCAS3, BCL2L13, BCL6, BECN2, BEND7, BHLHA9, BID, BIRC5, BLMH, BLTP2, BLZF1, BMI1, BNIP5, BPTF, BRD10, BRD3, BRIP1, BRPF3, BRSK1, BTBD17, BTBD3, BUB1, C17orf100, C19orf85, C1QBP, C1QTNF1, C8orf89, CA1, CA13, CA2, CA3, CA4, CA9, CACFD1, CACNA1C, CACNA1G, CACNA2D4, CACNB1, CACNG6, CACNG7, CACNG8, CACYBP, CALCOCO2, CAMK1D, CAMKK1, CAMTA2, CANT1, CARD14, CARD9, CARNMT1, CASC3, CASKIN2, CBX1, CBX2, CBX4, CBX8, CCDC106, CCDC107, CCDC137, CCDC166, CCDC167, CCDC177, CCDC180, CCDC181, CCDC182, CCDC196, CCDC27, CCDC3, CCDC40, CCDC47, CCDC57, CCIN, CCN4, CD274, CD300A, CD300H, CD300LB, CD7, CD72, CD79B, CDC123, CDC27, CDC42EP1, CDC42EP4, CDC42EP5, CDC6, CDK12, CDK3, CDK5R1, CDK5RAP3, CDKN1A, CDR2L, CDRT4, CEBPZ, CECR2, CELF4, CEMIP2, CENPL, CENPX, CEP104, CEP131, CEP170, CFAP73, CHAD, CHD5, CHFR, CHML, CHMP4C, CHMP6, CHRAC1, CHRNE, CHURC1, CIAO1, CIMIP2B, CISD3, CLPS, CLSTN2, CLTA, CLTC, CLUH, CMTR1, CNGA3, CNNM3, CNNM4, CNOT3, COA5, COG1, COIL, COL1A1, COL5A1, COL6A5, COL6A6, COMMD3, COPRS, COPS3, COPS5, COPZ2, CORO6, COX11, COX16, COX5B, COX6B2, CPA6, CPD, CPNE5, CREB3, CRH, CRIM1, CRISPLD1, CRK, CRLF3, CRYBA1, CRYGS, CSF3, CSNK1D, CSPP1, CTNNAL1, CTNS, CTSO, CUEDC1, CWC25, CXCL16, CYB561, CYB5D2, CYBC1, CYC1, CYGB, CYLC2, CYP11B1, CYTH1, DARS2, DBH, DCAF10, DCAF4, DCAF5, DCAF7, DCP1B, DCXR, DDX42, DDX51, DDX54, DENND3, DEPTOR, DERL1, DERL2, DFFB, DGKE, DHRS11, DHRS13, DHRS7B, DHTKD1, DHX33, DHX40, DIPK1B, DLX3, DLX4, DMAC1, DMRT1, DMRT2, DMRT3, DNAAF11, DNAH17, DNAH9, DNAI2, DNAJB11, DNAJB5, DNAJC1, DNLZ, DOC2B, DOCK8, DPF3, DPH1, DPT, DRC10, DRC3, DRG2, DSCC1, DTX1, DUS1L, DUSP2, DYNLL2, E2F5, EEF1D, EFCAB3, EFCAB5, EGFL7, EIF2AK2, EIF2S1, EIF3L, EIF4A2, EIF4A3, ELAC2, ELOC, ELP1, ELP2, EMC6, EME1, ENDOV, ENGASE, ENKUR, ENO3, ENPP2, ENPP7, ENTR1, ENTREP1, EP400, EPB41L4B, EPN1, EPN2, EPN3, EPOP, EPPK1, EPS8L1, ERAL1, ERBB2, ERC1, ERG, ERH, ERLN, ERMP1, ERN1, ERP29, ETS2, EVI2A, EVI2B, EVPL, EXD2, EXO1, EXOC7, EXOSC3, EXOSC4, EYA1, F5, FAAP100, FADS6, FAHD2A, FAM117A, FAM163B, FAM221B, FAM222B, FANCE, FANCG, FASN, FBF1, FBRSL1, FBXL14, FBXL20, FBXO10, FBXO39, FBXO47, FCAR, FCN1, FDXR, FER1L5, FETUB, FEZ2, FGD2, FH, FHOD3, FIZ1, FKBP5, FKTN, FLCN, FLII, FLOT2, FMO3, FN3KRP, FNTB, FOXB2, FOXJ1, FOXK2, FOXN1, FRMD4A, FRMPD1, FRRS1L, FSCN2, FSD1L, FTSJ3, FUT8, FXN, FZD8, GAA, GAD2, GALK1, GALNT16, GALNT9, GALR2, GALR3, GARIN2, GBA2, GCAT, GCGR, GCNT1, GDA, GDAP1, GEMIN4, GFUS, GGA1, GGA3, GGNBP2, GGT6, GH1, GID4, GIP, GIT1, GJD4, GLDC, GLI4, GLIPR2, GLOD4, GLTPD2, GML, GNA14, GNE, GNGT2, GOLGA3, GORAB, GOSR1, GP1BA, GPAA1, GPAT2, GPATCH11, GPHN, GPR142, GPR158, GPR179, GPR20, GPR52, GPRC5C, GPS1, GPSM1, GRAP, GRB2, GRB7, GRHPR, GRID2, GRIN2C, GRINA, GSDMA, GSDMB, GSDMD, GUCY1A1, GUCY1B1, H3-3B, HAS2, HASPIN, HDHD5, HEATR5B, HECTD4, HES3, HES5, HEXD, HEY1, HGS, HHLA1, HIC1, HID1, HINT2, HLF, HNF4G, HOXB1, HOXB13, HOXB2, HOXB3, HOXB4, HOXB5, HOXB6, HOXB7, HOXB8, HOXB9, HPGDS, HRCT1, HRG, HS3ST3A1, HS3ST3B1, HSF5, HSPBP1, ICMT, IFT20, IGF2BP1, IGFBP4, IGFBPL1, IKZF3, IL17RA, IL33, IL7, IMPA1, INCA1, INPP4A, INPP5E, INPP5K, INSL6, INTS2, IQANK1, ISOC2, ITGA3, ITGAE, ITGB1, ITGB3, ITGB4, ITPRIPL1, JAG1, JAK2, JMJD6, JPH1, JPT1, JRK, KANK1, KANSL1, KANSL3, KAT7, KCNAB2, KCNB2, KCNH6, KCNIP3, KCNJ12, KCNJ15, KCNK9, KCNQ3, KCNV2, KCTD2, KCTD20, KDM4C, KHDRBS3, KIAA0753, KIAA1217, KIF16B, KIF19, KIF1C, KIFAP3, KIR2DL5A, KIR2DS1, KIR3DL1, KIR3DL2, KIR3DS1, KLF4, KLF9, KLHL20, KLHL8, KMO, KMT5C, KNG1, KPNA2, KPNB1, KSR1, LACTB2, LAMP5, LASP1, LENG1, LENG8, LENG9, LGALS1, LGALS2, LGALS3BP, LGALS9, LHFPL5, LHX3, LHX5, LIMD2, LLGL1, LLGL2, LMAN2L, LMTK1, LPO, LPP, LRCOL1, LRRC3C, LRRC45, LRRC46, LRRC47, LRRC59, LRRC75A, LRRCC1, LRTM2, LUC7L3, LY6D, LY6E, LY6H, LY96, LYNX1, LYPD2, LYRM9, MACROD2, MAFA, MAFG, MAL, MALL, MAMDC2, MAP1LC3C, MAP2K3, MAP2K4, MAP3K3, MAP3K9, MAPK10, MAPK13, MAPK14, MAPK15, MAPK7, MAPT, MARCHF10, MASP1, MAX, MBD3L1, MBOAT7, MBTD1, MCM10, MCMDC2, MCRIP1, MDGA1, MED1, MED11, MED13, MED22, MED24, MED31, MED6, MED9, MEGF6, MELK, METRNL, METTL16, METTL18, METTL23, METTL2A, MFAP4, MFSD11, MGAT5B, MICAL3, MIEF2, MIEN1, MIF4GD, MILR1, MINK1, MIS12, MKKS, MKS1, MLANA, MLLT10, MLLT6, MMD, MMEL1, MMP17, MNT, MOCOS, MORN1, MPO, MPRIP, MRC2, MRM1, MRM3, MROH6, MROH9, MRPL10, MRPL12, MRPL27, MRPL38, MRPL45, MRPL58, MRPS14, MRPS23, MRPS28, MRPS5, MRPS7, MSC, MSL1, MSMP, MSRB2, MTCH1, MTMR4, MYADM, MYADML2, MYBBP1A, MYBL1, MYCBPAP, MYH1, MYH2, MYH3, MYL4, MYMK, MYO18A, MYO19, MYO1C, MYO1D, MYO3A, MYOCD, NAA25, NACC2, NANP, NAPRT, NARF, NAT14, NAT9, NCAPH, NCBP1, NCBP3, NCOA2, NCOR1, NCR1, NDRG1, NDUFA3, NDUFAF7, NEBL, NEK8, NEURL3, NEUROD2, NF1, NFE2L1, NGFR, NHERF1, NIPSNAP3A, NLK, NLRP1, NLRP12, NLRP2, NLRP9, NME1, NME2, NME7, NMRK1, NOC4L, NOG, NOL11, NOL12, NOS2, NOTCH1, NOTUM, NPB, NPEPPS, NPHP1, NPHP4, NPLOC4, NPR2, NPTX1, NR1D1, NRBP2, NRP1, NSRP1, NT5C, NT5M, NTMT2, NUDT5, NUFIP2, NUMB, NUP85, NUP88, NXN, NXPH3, OAS2, OGFOD3, OLFM1, OMG, OPLAH, OPTN, OR13C2, OR13C3, OR13C8, OR13J1, OR1A1, OR1E2, OR1G1, OR1R1, OR3A1, ORMDL3, OSBPL7, OSCAR, OSTF1, OTOP2, OTOP3, OTOR, OTUD1, OVCA2, OXLD1, P2RX1, P2RX2, P2RX5, P4HB, PABIR1, PAFAH1B1, PAK5, PALS1, PANK4, PAPLN, PARD3, PARP10, PAX5, PCGF2, PCNX1, PCSK5, PCTP, PCYT2, PDCD1LG2, PDE6G, PDK2, PDLIM5, PDXP, PECAM1, PELP1, PEMT, PEX10, PEX2, PEX26, PFN1, PGAM5, PGAP3, PGM5, PGS1, PHB1, PHF12, PHF20L1, PHF24, PHOSPHO1, PHYH, PI15, PI16, PIGH, PIGL, PIGO, PIGS, PIGW, PIK3R4, PIM1, PIMREG, PIP4K2A, PIP4K2B, PIP5K1B, PIPOX, PIRT, PITPNA, PITPNM3, PKIA, PLBD2, PLCH2, PLD2, PLD5, PLD6, PLEC, PLEK2, PLEKHD1, PLEKHG3, PLEKHH1, PLGRKT, PLXDC1, PLXDC2, PMP22, PMPCA, PNMT, PNPLA1, PNPO, POLDIP2, POLE, POLR1E, PPARD, PPIL1, PPM1D, PPM1E, PPP1R12C, PPP1R1B, PPP1R27, PPP1R42, PPP1R9B, PPP6R1, PRDM14, PRDM16, PRDX6, PREX2, PRKCG, PRKD3, PROCA1, PROM2, PROSER2, PRPF18, PRPF31, PRPF8, PRPSAP1, PRPSAP2, PRR11, PRR15L, PRRX1, PRUNE2, PRXL2B, PSCA, PSEN1, PSMB3, PSMB6, PSMC5, PSMD11, PSMD12, PSMD3, PTAR1, PTF1A, PTK2, PTP4A3, PTPN11, PTPN13, PTPN3, PTPRD, PTPRH, PTRH2, PUF60, PUM3, PUS1, PXMP2, PXT1, PXYLP1, PYCR1, PYCR3, QRICH2, QSOX2, QTGAL, RAB11FIP4, RAB15, RAB34, RAB37, RAB40B, RAB44, RABEP1, RABGAP1L, RAC3, RAD23B, RAD51B, RAD51C, RAD52, RAI1, RALYL, RANBP6, RAP1GAP2, RAPGEFL1, RARA, RASA2, RASAL1, RASD1, RBFOX3, RBIS, RBM19, RBM25, RC3H1, RCL1, RDH10, RDH11, RDH12, RDH13, RECK, RECQL5, RER1, REXO4, RFC4, RFK, RFLNB, RFNG, RFX3, RGP1, RGS6, RGS7, RHBDF2, RHBDL3, RHOT1, RHPN1, RIC1, RILP, RIOX1, RITA1, RNF112, RNF135, RNF157, RNF167, RNF207, RNF38, RNF43, RNF8, RNFT1, RORB, RPA1, RPAIN, RPH3A, RPH3AL, RPL10A, RPL19, RPL22, RPL23, RPL23A, RPL28, RPL38, RPL6, RPL7, RPL7A, RPRD1A, RPS4Y1, RPS6KB1, RPS9, RPTOR, RRS1, RSAD1, RSKR, RTN4RL1, RTP1, RTP2, RTP4, RUSC2, RXRA, SACK1A, SACK1G, SACK1H, SAMD14, SAP30BP, SARDH, SARM1, SBK2, SBSPON, SCARF1, SCIMP, SCN4A, SCO1, SCPEP1, SCRIB, SCRN2, SCYL3, SDCCAG8, SDF2, SDK2, SDS, SDSL, SEBOX, SEC14L1, SEC16A, SEC61A2, SECTM1, SELE, SELL, SELP, SEMA4C, SEPHS1, SEPTIN4, SEPTIN9, SERPINC1, SERPINF1, SERPINF2, SEZ6, SFSWAP, SGCA, SGK3, SGSH, SGSM2, SH3BP1, SHARPIN, SHB, SHISA7, SHMT1, SHPK, SIPA1L1, SIRT7, SIT1, SKA2, SKAP1, SKIDA1, SLA, SLC10A1, SLC10A5, SLC13A2, SLC13A5, SLC16A3, SLC16A5, SLC19A2, SLC25A11, SLC25A19, SLC25A36, SLC25A51, SLC26A11, SLC26A8, SLC2A6, SLC35B1, SLC38A10, SLC38A12, SLC39A6, SLC39A9, SLC43A2, SLC44A1, SLC45A4, SLC46A1, SLC47A2, SLC5A10, SLC6A4, SLC8A3, SLC8B1, SLCO5A1, SLURP1, SLX4IP, SMARCA2, SMARCAD1, SMARCD2, SMC2, SMC5, SMCR8, SMG6, SMG8, SMIM1, SMIM5, SMOC1, SMTNL2, SMYD4, SNAP25, SNAPC4, SNF8, SNRNP200, SNRPB2, SNX11, SNX16, SOCS3, SOCS7, SP2, SP6, SPAAR, SPACA3, SPAG5, SPAG6, SPAG7, SPAG8, SPAG9, SPATA20, SPATA22, SPATA31F3, SPATC1, SPECC1, SPHK1, SPNS2, SPNS3, SPOP, SPPL2C, SPSB4, SPTB, SRCIN1, SREBF1, SRP68, SRPK1, SRR, SRSF1, SRSF2, SRSF3, SRSF5, SSC5D, SSH2, SST, SSTR2, ST3GAL1, ST6GAL1, ST6GALNAC1, ST6GALNAC2, STAC2, STARD3, STARD7, STAU2, STK38, STKLD1, STMN2, STOML2, STRADA, STRN, STXBP4, SULF1, SULT6B1, SUMO2, SUPT4H1, SUPT6H, SURF1, SURF2, SURF4, SURF6, SUSD6, SUZ12, SYNGR2, SYNJ2BP, SYT5, TACO1, TAF2, TAL2, TANC2, TAOK1, TAX1BP3, TBC1D16, TBC1D22B, TBC1D31, TBCCD1, TBCD, TBKBP1, TBX2, TBX21, TBX3, TBX4, TBX5, TCAP, TDO2, TDRD7, TEAD3, TEFM, TEKT1, TEKT3, TEN1, TEPSIN, TERF1, TESK1, TEX14, TEX2, TEX50, TFPT, TG, THEM6, THNSL1, THRA, TIGD5, TIMM22, TIMP2, TJP2, TK1, TLCD1, TLCD2, TLCD3A, TLE1, TLK2, TLN1, TM4SF5, TMC1, TMC4, TMC6, TMC8, TMEM100, TMEM11, TMEM127, TMEM131, TMEM150B, TMEM190, TMEM217, TMEM220, TMEM229B, TMEM235, TMEM245, TMEM250, TMEM252, TMEM38B, TMEM70, TMEM71, TMEM86B, TMEM8B, TMEM92, TMEM94, TMEM97, TMEM98, TMIGD1, TMOD1, TNFAIP1, TNFRSF13B, TNN, TNNI3, TNNT1, TNR, TNRC6C, TNS4, TOB1, TOM1L1, TOM1L2, TOMM5, TOP1MT, TOP2A, TOP3A, TP53I13, TP73, TPCN1, TPD52L3, TPGS2, TPM2, TPRG1L, TRAF4, TRAFD1, TRAM1, TRAPPC9, TRARG1, TRIM25, TRIM37, TRIM42, TRIM47, TRIM65, TRIOBP, TRMT10B, TRPA1, TRPM3, TRPM6, TRPV1, TRPV2, TRPV3, TSEN34, TSEN54, TSNARE1, TSPAN10, TSPOAP1, TSR1, TSTD2, TTC19, TTC9, TTLL6, TTYH1, TTYH2, TUBA8, TUBD1, TULP1, TVP23B, TXNDC17, U2AF2, UBALD2, UBB, UBE2G1, UBE2O, UBE2S, UBE2W, UBE2Z, UCMA, UHRF2, ULK1, ULK2, UNC119, UNC13B, UNC13D, UNK, UPF2, USH1G, USP22, USP32, USP36, UTP18, UTP6, VAV2, VCF1, VCP, VCPIP1, VEZF1, VIT, VLDLR, VMA12, VMO1, VMP1, VPS53, VSTM1, VTI1B, VTN, VWA3B, VXN, WBP2, WDR45B, WDR5, WDR64, WDR81, WFIKKN2, WIPF2, WNT5B, WRAP73, WSB1, WSCD1, XAF1, XCL1, XKR9, XPA, XYLT2, YPEL2, YWHAE, ZACN, ZAP70, ZBTB18, ZBTB37, ZBTB38, ZBTB5, ZC2HC1A, ZC3H3, ZCCHC7, ZFAND1, ZFAND5, ZFAT, ZFHX4, ZFP3, ZFP36L1, ZFYVE1, ZFYVE26, ZHX1, ZHX2, ZMYND15, ZNF10, ZNF140, ZNF18, ZNF207, ZNF26, ZNF268, ZNF286A, ZNF287, ZNF331, ZNF462, ZNF514, ZNF524, ZNF579, ZNF580, ZNF581, ZNF605, ZNF623, ZNF624, ZNF628, ZNF652, ZNF677, ZNF696, ZNF750, ZNF784, ZNF84, ZNF891, ZNHIT3, ZPBP2, ZSWIM7, ZZEF1
Column: 12711_2021_660_MOESM1_ESM.xlsx-suppl-External_Gene_Name
Caption: of potential candidate genes known to impact production and fertility traits (see Additional file **1**)  Additional file 1: Table S1. List of candidate genes and their position (ARS-UCD 1.2) located within the identified unique ROH that were found to be negatively associated with milk production and fertility traits in Canadian Holsteins

Paper: PMC8406729
